Paper: PMC10540475
Gene lists read by software from the paper's tables and supplementary files (Rummagene). Names were converted to human gene symbols, whatever the organism studied; row order is not kept.

Column: 13321_2023_Article_763.nxml--ID
Caption: The performance of our prediction model (Eq. **2**)  Predicted pK\documentclass[12pt]{minimal} \usepackage{amsmath} \usepackage{wasysym} \usepackage{amsfonts} \usepackage{amssymb} \usepackage{amsbsy} \usepackage{mathrsfs} \usepackage{upgreek} \setlength{\oddsidemargin}{-69pt} \begin{document}$$_a$$\end{document}a values of nitrogen compounds in CB7-complexed states at 25\documentclass[12pt]{minimal} \usepackage{amsmath} \usepackage{wasysym} \usepackage{amsfonts} \usepackage{amssymb} \usepackage{amsbsy} \usepackage{mathrsfs} \usepackage{upgreek} \setlength{\oddsidemargin}{-69pt} \begin{document}$$^{\circ }$$\end{document}∘C in aqueous solution (Predicted pK\documentclass[12pt]{minimal} \usepackage{amsmath} \usepackage{wasysym} \usepackage{amsfonts} \usepackage{amssymb} \usepackage{amsbsy} \usepackage{mathrsfs} \usepackage{upgreek} \setlength{\oddsidemargin}{-69pt} \begin{document}$$_a$$\end{document}a \documentclass[12pt]{minimal} \usepackage{amsmath} \usepackage{wasysym} \usepackage{amsfonts} \usepackage{amssymb} \usepackage{amsbsy} \usepackage{mathrsfs} \usepackage{upgreek} \setlength{\oddsidemargin}{-69pt} \begin{document}$$^{CB7}$$\end{document}CB7) and their respective pK\documentclass[12pt]{minimal} \usepackage{amsmath} \usepackage{wasysym} \usepackage{amsfonts} \usepackage{amssymb} \usepackage{amsbsy} \usepackage{mathrsfs} \usepackage{upgreek} \setlength{\oddsidemargin}{-69pt} \begin{document}$$_a$$\end{document}a shiftC1C2C3C4C5C6
Genes (5): C6, C4A, C5, C3, C2
